Source: Rummagene, which extracts columns of genes from supplementary tables. Genes are given as human symbols even where the study used another organism, and not in the table's order.

Genes (254): SEPTIN2, MAGED1, CANX, SLC25A4, SUCLG2, RAB6A, DDX50, STXBP1, RIC8A, SAMHD1, NECTIN2, PNN, ATAD3B, PRKCD, EPRS1, RAB3D, RPS3, PTCD3, MARK2, MAP2K2, EXOC2, SLC33A1, DIAPH1, RAB25, ANXA2, HDLBP, RAB5C, ERBB2, APPL1, CNNM4, EZR, ATP1B3, FAM120A, STOM, NDC1, BAIAP2L1, SCFD2, CTTN, ACLY, ACSL3, NAMPT, MYH9, GRB7, NIBAN2, RAP1B, LRBA, SPTBN2, MYO6, CARMIL1, CORO1A, HK2, SLC2A1, PLXNB2, MTDH, DNM2, CALR, EHD1, CAP1, ARHGEF2, RAB13, NSF, LSR, HIP1R, DAG1, ATP6V1A, LRRFIP1, ST14, PTPRF, ARF5, PIGU, SLC1A5, DNM1L, SYPL1, ATP5F1B, DNAJC13, RACK1, CNP, ANXA4, COG3, BAIAP2, DNAJA3, MAGT1, KHDRBS1, RAB5A, CTNNA1, CORO1B, PPP2R1A, SERBP1, RAB7A, VAPA, AP2A2, KARS1, ERLIN2, PDCD6IP, TFRC, ITGAV, PHB1, SMPD4, AFDN, CSNK2A1, MISP, PFKM, STAT3, ACTB, ENO1, CKAP4, SLC25A11, CFL1, RAB2B, MYOF, TGFBR1, ROCK2, ECT2, MYO1E, ACIN1, ATP2A2, NUMA1, G6PD, ITPR3, CPNE3, EEF1A1, RAB18, EIF2B1, CLTC, XPC, TGOLN2, NOTCH2, LPCAT1, SEPTIN7, TLN1, KTN1, ARF1, GAPDH, HSPB1, SORT1, RAB12, TJP2, MAP4, RAB14, EXOC4, CSNK2A2, RRP12, CRYAB, PKN2, PHB2, SLC25A5, IGSF8, IQGAP1, UBR4, NUBPL, CSNK2B, NDUFS7, CCT3, PREX1, ATP6V0A4, ACTN1, DYNC1LI1, AP2A1, ANXA1, ARF6, LLGL2, SURF4, ESYT1, ARF4, NCKAP1, ATP5F1A, AP2B1, MYO1C, CAPN2, STOML2, GNB2, HSP90AA1, EPHB3, NBEAL2, GNAS, TES, ADAM10, SH3BP4, CAPN1, RPSA, RAB3GAP2, AP1M1, CKAP5, ANXA7, ADGRE5, HSPA8, MGST1, GOLM1, SCRIB, RHOG, LIMA1, SPTBN1, CUL3, VDAC1, YWHAH, EGFR, ATP6V0D1, FLNA, GNAI3, RHOT2, PDS5A, CTNND1, RAB21, ATP2B1, SLC29A1, ANXA5, AP2M1, KPNA2, SLC7A5, XRCC5, DSC1, OSBP, CSDE1, FASN, OCLN, IVL, CORO1C, FLNB, GAPVD1, ERBB3, RHOC, HSPA1B, SLC25A3, RRAS2, STAU1, MRPL44, MAP2K1, ENG, VAPB, ACSL5, HSPA5, COPB1, C1QBP, ASPH, ESYT2, DDOST, EPB41L1, RRP8, BCAM, LPP, ATP6V1B1, RAB10, SLC25A13, SCFD1, ATP1B1, SLC3A2, HSP90AB1, AHNAK, ATP1A1, UTP20, ATP6V1H, MRPS27, EPS8L2, EXOC3
Column: oc3c01473_si_002.xlsx-SI_Table_4-Supplemental_Table_4_STRING_analysis_raw_data_output_from_submission_of_all_protein_significantly_enriched_in_DET_experiments_over_background; oc3c01473_si_002.xlsx-SI_Table_4-Unnamed_1

Genes (20): RAB15, RAB31, SURF4, TLN2, HMOX2, ATP5PO, RAB8B, HNRNPF, HIP1R, EPPK1, HM13, NDC1, ASPH, ARF5, SCRIB, PLEC, CNNM4, PREX1, RHOT2, PKP3
Column: oc3c01473_si_003.pdf-1-ENPL

Paper: PMC10823516
